Gene lists read by software from the paper's tables and supplementary files (Rummagene). Names were converted to human gene symbols, whatever the organism studied; row order is not kept.

Genes (6): CALR, CLEC11A, CTSL, KRT5, LAMC1, TSPAN8
Column: 13287_2024_4069_MOESM1_ESM.docx-0-Protein_ID

Genes (9): ENG, HSPG2, ITGB1, NRP1, PGK1, PKM, RAC1, SPARC, THBS1
Column: 13287_2024_4069_MOESM2_ESM.docx-0-Protein

Paper: PMC11616330
